Paper: PMC7369045
Source: Rummagene, which extracts columns of genes from supplementary tables. Genes are given as human symbols even where the study used another organism, and not in the table's order.

Column: jnd-7-jnd190459.nxml--Unnamed_0
Caption: the findings related to the three skeletal muscle disease-genes with the longest coding sequence (**Table 1**)  Large genes causing a skeletal muscle diseaseTTNNEBRYR1PLECDMDSPEGCOL12A1
Genes (7): COL12A1, DMD, NEB, PLEC, RYR1, SPEG, TTN
